Gene lists read by software from the paper's tables and supplementary files (Rummagene). Names were converted to human gene symbols, whatever the organism studied; row order is not kept.

Genes (6): CLIC1 CLIC2 CLIC3 CLIC4 CLIC5 CLIC6
Column: cancers-14-04890.nxml--CLICs
Caption: and expression levels of six CLICs, based on in silico analyses, are summarized in **Table 2**  Correlation between CLIC expression levels and cancer mortality. Effects of high CLIC expression levels on the survival of patients with cancer are simply summarized based on our own interpretation of the data reported by Gururaja Rao et al. [42]. n.s., not significantCLIC1CLIC2CLIC3CLIC4CLIC5CLIC6

Paper: PMC9562003
